Paper: PMC7534441
Gene lists read by software from the paper's tables and supplementary files (Rummagene). Names were converted to human gene symbols, whatever the organism studied; row order is not kept.

Column: 3541.nxml--TF_name
Caption: (Figure 5a). Fourteen TFs are predicted for the 5 identified motif types (Fig. S2, **Table 3**)  Transcription factors (TFs) predicted for the 5 motifsKLF13Nfe2l2SP1SREBF1Ascl2 secondarySOX8 DBD5MAF NFE2Bach1 MafkZfp128 primaryE2F7RREB1EBF1KLF16SP3
Genes (8): E2F7, EBF1, KLF13, KLF16, RREB1, SP1, SP3, SREBF1
